Gene lists read by software from the paper's tables and supplementary files (Rummagene). Names were converted to human gene symbols, whatever the organism studied; row order is not kept.

Genes (750): IL24, EYA1, POLR1F, JAM3, ZNF385A, MCM6, BEST1, PREX1, DPYD, LOXL1, ZGRF1, HMGB2, PI4K2A, CCNB1, PHF19, IFI44, TNPO2, STRAP, HERC2, COX7A2, CDC25A, BUB1B, ITGAX, PI3, ALKBH5, DLGAP5, PCDH18, ANAPC1, PFAS, EVI2A, SIGLEC15, GPHN, DDIAS, ADAMTS5, LPXN, GNG11, LRRC32, TMEM255A, CENPE, STX1A, FEN1, TMEM167B, EHD2, KIF15, RAP1GDS1, MTMR2, MXRA8, CGB8, TNKS, SLC30A6, LTV1, CKAP2, MCM5, ITGA2, ZNF572, IRS1, TMEM156, CSNK2A2, PIGV, FANCG, H2AC14, FER1L6, CORO1C, HGF, CIITA, ELOVL3, POLA1, FANCI, QSER1, ATG4A, CENPK, RDH5, PABIR2, CCND1, ATP1B3, N4BP2, H3C7, ZSWIM5, NCAPG, CMKLR2, LTBP2, OXSR1, HASPIN, SF3B5, FHOD3, SLC24A2, NAV1, ZYG11B, PIGY, PLRG1, MIS18BP1, KICS2, DEPDC1B, CCNE2, CSF3, ATG2B, PIMREG, HAS2, ITPRIP, RUMY4, SPDL1, KIF13B, FAM111B, CEP152, PTPRU, ADAMTSL1, MELK, APP, MYH15, PCSK7, SPAG5, RNASEH2A, EME1, SACK1D, TLN1, GINS4, EDNRA, FOXC2, LMNB1, CDC42BPA, B3GNT9, H4C4, POGLUT3, CLSPN, FUT8, SLC7A1, ZDHHC12, RFC5, EGR1, PRKAR1A, KIF23, RFX5, USP39, TGFBR1, FANCB, IGFBP3, RUMY2, PLK4, LUM, TICRR, ORC6, ZNF367, BIRC5, SPRY4, ZNF175, EXO1, CPNE2, EPAS1, HNRNPD, ALDH6A1, RPTN, WDTC1, TMEM43, AURKB, JKAMP, GAS2L3, ABTB3, MYEOV, CCDC88A, UCN2, IMPACT, SLC7A8, TRAM2, RRM2, DTL, EHD3, NUP107, ST3GAL1, EZH2, MCM3, H2BC14, DIPK1A, DPY19L1, MCM2, TBCD, CDK2, HAT1, ESCO2, IL33, CEP55, ACO2, PCLAF, SLC4A4, ARPC1B, RAD51, MAP2K6, SSX1, TEX10, TPX2, UNC119B, ZER1, ANLN, OIP5, NUP155, KIF2C, MRPS10, FCER1G, XPR1, LPAR4, GLMN, APCDD1L, CHCHD2, MAP3K5, ARHGAP11B, SLC33A1, NUP214, DCAF11, PKIA, SERPINB7, NIBAN2, CEMIP, YY2, H2AZ2, ADGRA3, ZMYM3, TNFRSF1B, KIFC1, PCNA, CD68, NUF2, ARL4C, RBBP8, ENPP1, DHRS7, RAB39A, SKA1, SGO2, SFT2D1, VIM, AGPAT3, CINP, COL1A2, POC1A, ATP23, FOXM1, FDXACB1, ID1, IDNK, RAB27A, RFWD3, CXCL14, CDC42SE2, PIM2, SERPIND1, RFC2, H2BC15, ADAT1, UTP20, KIF18B, ADAMTS18, BRIP1, CTSK, OSMR, TMEM109, HELLS, BDKRB1, ERCC6L, SLC16A13, DUSP6, H4C2, ARHGAP11A, XPO4, GABRA3, CHAF1B, GPR19, SESTD1, NUSAP1, APPBP2, PDIA3, CDC6, PRR11, UBE2C, BTBD2, PORCN, GABRQ, ORC1, RPUSD2, ILDR2, NEIL3, SLFN11, FBN1, INPP5A, MTX3, ECI2, SLC35D1, LRRN3, FBXO43, SEC22C, H1-1, DDX21, HTR7, CD109, E2F4, SOCS3, PXN, DHX15, AURKA, ATP2B4, MET, CENPH, HNRNPR, SLC35A4, TMPO, REP15, SMC4, PADI3, PM20D2, SLC14A1, TROAP, QSOX2, MRPL1, FAM169A, NOC3L, PRMT6, ADAM12, OSBPL6, CCN4, TCAF2, PAK3, TPBG, ASPHD2, AUNIP, ZDHHC4, SLC38A7, DSG2, NCAPD2, NEK2, ST8SIA4, FOXL1, GABARAPL2, H6PD, IL1B, SLC44A2, CDCA8, MGAT5, LRRTM2, CA9, RARG, ASPM, MAPKAPK2, EVI2B, MCM8, CHAF1A, SERTM2, CDCA7L, HLA-DRB1, SERPINB4, TNFRSF1A, H2AC15, DGCR2, DBF4B, POLQ, SERPINB3, COLGALT1, CENPF, SGO1, DSN1, GNPDA1, NAMPT, STEAP2, ACSS2, RUMY3, PECR, RASD2, HJURP, RTF2, TEX261, FANCD2, KIF20A, TNFAIP6, ATAD5, TAGLN2, HSPA1A, OSGEPL1, HMMR, MMP1, POMGNT2, MTERF3, CDH24, KIF22, METTL2A, TMEM128, RB1, H3C12, PBK, DDIT4, KCTD4, KDM4A, APLN, MYBL2, RAN, RTKN2, GINS2, PAPLN, GTSE1, LPCAT3, BLOC1S6, PEF1, GMNN, ST8SIA5, DCN, CCR1, MNS1, FBXO27, TOP2A, BRCA1, LCE1F, DIAPH3, KNL1, HLA-DQB1, PARPBP, CYRIB, RFC4, PARN, DSEL, CCDC18, CD53, KIF3B, ASF1B, DSCC1, STIL, CENPW, TTK, RAET1E, CPAP, FANCA, EREG, CCDC28A, TMPRSS15, CDC20, SPP1, ZNF768, KRTAP1-5, MTFR2, TCF19, FHL2, RGS4, RAB12, MYLK, SLC20A1, NASP, TACC3, SBDS, WDR76, KYNU, RAD17, H3C13, DENND1B, ATP2B1, CFH, ATAD2, CENPA, FBXO5, ADAMTS12, RIOX1, RAPGEF2, MIER2, RFT1, H4C13, VPS37A, PNPO, TTF2, H1-4, GSKIP, SORD, BEX1, CDCA2, E2F1, TIMP3, RGS2, DTWD1, BLM, NCAPH, CCBE1, CDC25C, MCRIP1, ARL6IP1, RAD54L2, TAGLN3, PIK3CB, KIF20B, RAD54L, RDH11, MACF1, ABCB10, EPDR1, FGF7, MARCHF2, NOTCH3, PROSER1, CDCA7, CYBRD1, PRC1, TGFA, RAB28, PAQR5, C5orf34, WRAP53, RFFL, NEMP1, METTL13, BUB1, KNTC1, PRIM1, KIF24, ZWINT, RANGAP1, CIP2A, YWHAZ, SMC2, TTI1, TMEM158, HNMT, EMP3, WDHD1, SYNGR2, HHIPL2, IQGAP3, SMIM14, LMO7, DOK5, NTAQ1, OLFML2A, SELL, STEAP1, IGSF8, ZMPSTE24, H2AC13, NDST1, WBP1, SMARCA5, POLE2, EAF1, HIF1AN, MANBAL, STMN1, ANGPT1, SVIP, H1-5, TTL, SEC24C, RFC3, MT1X, H3C6, TGFB1I1, MCTP2, TMED8, KCNC4, INTS5, TGOLN2, MECOM, RNF26, SLC29A3, UHRF1, FAM91A1, ABL1, ITK, NCAPG2, SYTL5, INCENP, NDC1, PREP, E2F8, FN3KRP, PAPSS1, CCNB2, RFX8, APEX2, RNF5, KCTD20, TAF5, H2AC21, SPTLC3, WFS1, POLE, ATP6AP1, HEATR1, KIF14, PTPN22, GALNT12, MFAP4, IL33R, POU2F2, NUMB, TK1, GANC, H2BC3, TMEM168, WSB2, DCC, HLA-DMA, SKA3, NDC80, LCP1, SEMA5A, PARP1, TSEN15, EMP2, SDC1, TMEM171, SHCBP1, SECISBP2L, FN1, PTTG1, HAS1, STEAP3, DEPDC1, H4C11, PDE5A, IGF2BP3, FERMT1, SLC25A4, MKI67, CADPS, H3C2, APOH, NUCKS1, LGALS3BP, TMEM200A, OPN3, MDH1, RTTN, NDP, PREB, PLK1, GALNT1, RAD54B, IVNS1ABP, PRPS1, UBE2T, CARHSP1, ARHGAP22, WDCP, H2AC17, MAGEC1, CPEB1, CENPI, BIRC2, TSEN54, ADAMTS6, ARHGEF39, PTGER2, HLA-DRA, CKS2, RPAP1, MCM7, MRPL15, DHRS13, PRRC2A, UBXN2B, RAD51AP1, C3AR1, CKS1B, H1-2, DESI2, MPHOSPH6, CDK1, OGDH, SPC25, C6orf89, XRCC2, SNAP25, CDC23, TMT1A, NUP188, KPNA2, SLC7A5, FIRRM, CDCA5, CDC45, BARD1, KIF11, UHRF2, CHTF8, ACOD1, MTBP, DHCR24, CBFB, SPC24, SHC3, ARHGAP42, BOP1, BORA, TMEM205, RIN1, SLC38A12, CDS1, MND1, HSPA1B, H4C15, FBXO4, KIF4A, MBTPS2, GBP2, RRM1, HLA-DMB, BRCA2, LCTL, ADAM19, VPS25, CD320, RAB27B, NOTCH2, ESPL1, GEMIN5, NSD2, H2AX, H3C8, UHMK1, INHBA, SKP2, FAM20C, PRR9, GINS1, ATP1B2, GPSM2, SERP1, PLPP4, RIPOR3, CCNA2, RXFP2, PRKD1, SLC27A4, MLEC, FBXL7, ODAPH, IFI44L, HIF1A, VEPH1, H3C11, CKAP2L, CENPU, RAD18, ELK3, MCM10, ZNF804A, CDKN3, KIAA1549L, MAD2L1, GRB14, SP140, OASL, MBNL3, KIF4B, CDCA3, SSX2IP, NET1, SCAMP2, ARHGDIA, GGH
Column: 41467_2021_24932_MOESM6_ESM.xlsx-Annotation-Supplementary_Data_4_GO_and_metascape_analysis_of_the_genes_downregulated_in_U87_cells_upon_ZNF768_knockdown
Caption: providing the expression profile of almost 1000 genes (L1000 assay) in response to various perturbagens2**4**  Supplementary Data 4

Genes (755): ARHGDIA, KCTD20, MCM7, TCAF2, PFAS, MYH15, STEAP1, HLA-DMB, IL24, CORO1C, COX7A2, NOTCH2, STRAP, H4C2, CD109, RAB39A, RIOX1, PCSK7, NEK2, RBBP8, LGALS3BP, CCNB2, GGH, GPHN, JKAMP, FGF7, SFT2D1, ZMYM3, HNRNPR, C3AR1, ZNF572, ZGRF1, NDC1, HERC2, RNF26, H1-2, MLEC, TMEM156, SKP2, ELK3, CMKLR2, KIF11, KIF18B, TAGLN3, H2AC21, SLC35A4, APOH, PRMT6, DPY19L1, H1-1, PI3, TMEM255A, CENPF, PTPRU, BUB1B, ARHGAP11A, MAPKAPK2, CLSPN, DCC, LPXN, ABTB3, BORA, MXRA8, CCNE2, NCAPG, MBNL3, HHIPL2, MCM5, CENPA, RTF2, RGS2, GNG11, PAK3, CEP55, DCAF11, KIF2C, HAS2, DIAPH3, CCN4, ITGAX, FERMT1, MARCHF2, QSER1, QSOX2, PORCN, LTBP2, NDP, SIGLEC15, EREG, FBXO43, GPSM2, FAM111B, PLK4, CDK2, NUSAP1, FANCA, ADAM12, PRKAR1A, H2BC14, ATP2B4, SECISBP2L, APLN, NUMB, ARL6IP1, MTX3, ATAD5, SMC2, LMNB1, RFWD3, CARHSP1, XRCC2, LRRTM2, WDCP, CGB8, DHRS7, SLC27A4, CFH, STMN1, POLE, MMP1, IVNS1ABP, YWHAZ, NCAPG2, OSBPL6, H3C7, H3C12, SPC24, CDC20, NAMPT, EPDR1, FANCG, PAPLN, PREX1, CDC42SE2, AURKA, TMED8, PTGER2, ARHGAP42, RFC5, MFAP4, PXN, KIF24, HSPA1B, OLFML2A, WSB2, RASD2, CDCA5, BLOC1S6, KIF20B, FBXO27, CBFB, ADAMTSL1, MTBP, RRM2, HAS1, INPP5A, ADGRA3, HNRNPD, CENPK, KIF13B, KIF4A, TPX2, IRS1, SGO1, RAD51, GABRA3, PREB, AUNIP, IL1B, MCM8, POLR1F, ANLN, CDC45, CD53, ST3GAL1, PKIA, CDCA8, SLC35D1, EXO1, SLC20A1, TTL, FAM20C, NOC3L, MCRIP1, FANCD2, GANC, FBXL7, ADAMTS5, ANGPT1, ST8SIA5, CCDC18, USP39, TNFRSF1B, FEN1, SYTL5, NUCKS1, COL1A2, PARPBP, SERTM2, CDC25C, WDHD1, CINP, PIM2, KIF22, CENPW, RFX8, FHL2, MT1X, CKAP2, HNMT, STEAP3, DEPDC1, HASPIN, SHC3, SKA1, ADAMTS18, RFFL, MCM6, H6PD, BLM, ZMPSTE24, DLGAP5, TPBG, ATP1B3, SPP1, ZWINT, FBXO5, RAD54L, ARPC1B, DDIT4, JAM3, CENPH, KICS2, E2F4, YY2, CA9, RXFP2, NCAPD2, LOXL1, SMIM14, CSF3, CGB3, FER1L6, ANAPC1, FCER1G, STIL, H3C11, TMEM43, SLC38A12, GBP2, TMEM205, BIRC5, B3GNT9, HAT1, PRKD1, MAD2L1, ASPM, ADAMTS12, NASP, TNPO2, VPS25, BRCA2, CDCA7, CEP152, SESTD1, KPNA2, XPR1, C5orf34, UHRF2, DTWD1, OIP5, PBK, RTKN2, H2AZ2, KIF15, TTI1, SERPINB7, TMEM128, LMO7, PIK3CB, E2F8, HEATR1, PM20D2, CDC23, TMPO, MDH1, HELLS, TTK, HLA-DRA, NIBAN2, DESI2, H1-4, LCTL, GALNT1, INHBA, RRM1, RBM28, CDS1, TMEM171, IGF2BP3, POC1A, H2BC3, CIITA, H3C6, FBN1, INTS5, ID1, TSEN15, ATG4A, MET, PABIR2, SLC25A4, EHD3, ILDR2, TAF5, FN3KRP, CKAP2L, TIMP3, SSX1, ARHGAP22, NOTCH3, SLC33A1, ITK, PIGV, ARHGAP11B, PDE5A, PIMREG, SPMIP1, H2BC4, IL33R, TMEM168, OPN3, SLC14A1, PRRC2A, NDC80, TGFBR1, VEPH1, OGDH, KIFC1, OASL, GEMIN5, LCP1, ESCO2, SLC44A2, H3C8, MGAT5, GINS4, ALDH6A1, EMP3, NEMP1, CDCA7L, FBXO4, TROAP, DGCR2, DSEL, ZNF385A, SKA3, TNFRSF1A, SOCS3, KDM4A, FANCI, H4C13, CDC25A, ERCC6L, RAB27A, MIER2, RFC4, ZYG11B, WRAP53, TCF19, PECR, BEST1, CTSK, NUP107, ADAT1, TMT1A, H4C15, DTL, GINS1, SELL, CSNK2A2, CCR1, TACC3, LRRC32, ATG2B, DOK5, SHCBP1, ASF1B, POLE2, UHMK1, FAM91A1, H4C11, TMEM158, DENND1B, BIRC2, MBTPS2, KIF20A, REP15, TMEM109, DHCR24, ATP6AP1, RAB27B, SLC7A5, SPAG5, UHRF1, CCDC28A, ZER1, C6orf89, CHAF1B, TOP2A, AURKB, MYLK, ENPP1, ZDHHC4, FN1, SORD, CDH24, CHTF8, MYEOV, H2AC15, EYA1, MNS1, PARP1, WDR76, MTFR2, WFS1, EME1, LRRN3, H2AC14, CEMIP, POLQ, RIPOR3, MELK, GPR19, SCAMP2, METTL2A, ASPHD2, PRR9, METTL13, BUB1, MANBAL, RFX5, IDNK, RPAP1, PADI3, H2AC17, EGR1, MCTP2, CCNA2, MRPS10, HMMR, ZNF768, GNPDA1, HMGB2, DUSP6, SLC38A7, PRR11, PAQR5, SEC24C, DEPDC1B, SLFN11, CKS1B, GABRQ, AGPAT3, SMARCA5, PLRG1, WBP1, RAD18, CKS2, MCM2, CADPS, POLA1, E2F1, NTAQ1, SBDS, ABCB10, N4BP2, ORC1, PDIA3, ATAD2, CENPI, EMP2, BRIP1, BEX1, ST8SIA4, TGFB1I1, KIF4B, GLMN, DCN, TGFA, HGF, TLN1, HTR7, KRTAP1-5, PHF19, TK1, BRCA1, EPAS1, ARHGEF39, SLC4A4, SACK1D, KIF23, CDK1, H2BC15, HLA-DMA, ALKBH5, MCM10, H1-5, RAD54L2, CPEB1, ACO2, COLGALT1, NSD2, RGS4, CHCHD2, ATP2B1, FAM169A, BTBD2, PLK1, TRAM2, TEX261, CCNB1, DDIAS, RUMY4, CCBE1, SVIP, NUP155, EDNRA, CDC6, GABARAPL2, SP140, TTF2, UBE2T, DSN1, HJURP, H2AC13, PCNA, GMNN, IFI44, NAV1, SPC25, APCDD1L, KNL1, NUP214, SLC16A13, FUT8, MIS18BP1, DPYD, APP, PAPSS1, FHOD3, DSG2, DDX21, BARD1, PTPN22, UCN2, ZNF367, SPTLC3, RAD54B, POGLUT3, SF3B5, PRPS1, GALNT12, LUM, TICRR, GTSE1, ATP23, NUF2, ARL4C, TMEM200A, BOP1, CDCA3, MYBL2, RFC2, RARG, H2AX, NDST1, SNAP25, NCAPH, CD320, ACSS2, PTTG1, CPNE2, ZSWIM5, RTTN, SEMA5A, POU2F2, PREP, RNASEH2A, FANCB, ADAM19, GSKIP, GRB14, POMGNT2, NEIL3, EZH2, CDC42BPA, HIF1A, APEX2, MKI67, CD68, UNC119B, TSEN54, BDKRB1, CYRIB, ADAMTS6, PCLAF, RAB28, MND1, SERPIND1, PCDH18, SLC7A8, LPAR4, FOXM1, OSMR, PLPP4, PI4K2A, PROSER1, FOXL1, CDCA2, SERPINB3, IGFBP3, SGO2, ITPRIP, KYNU, CYBRD1, PARN, PRC1, MRPL15, KIF3B, RAPGEF2, HSPA1A, KCTD4, SLC24A2, MACF1, RFC3, IGSF8, STEAP2, SERPINB4, MPHOSPH6, UBXN2B, ELOVL3, RAD17, RB1, STX1A, SLC30A6, WDTC1, INCENP, ITGA2, TAGLN2, IQGAP3, UTP20, EVI2A, MTERF3, TEX10, TMPRSS15, VIM, RFT1, RIN1, PEF1, KCNC4, APPBP2, CENPE, SEC22C, IFI44L, ATP1B2, SPDL1, EVI2B, CHAF1A, ODAPH, CCND1, NET1, SERP1, MAP2K6, RANGAP1, SPRY4, KIF14, DSCC1, CIP2A, DIPK1A, H3C2, TNKS, MAGEC1, PIGY, KIAA1549L, TMEM167B, ZNF175, PRIM1, MECOM, VPS37A, OXSR1, HLA-DRB1, RAP1GDS1, ABL1, XPO4, RDH5, MCM3, GINS2, NUP188, EHD2, OSGEPL1, RPUSD2, SLC29A3, SYNGR2, TNFAIP6, RAB12, H4C4, EAF1, UBE2C, LCE1F, DHX15, PNPO, SSX2IP, MRPL1, TBCD, SDC1, FIRRM, HLA-DQB1, ZNF804A, DBF4B, GAS2L3, KNTC1, DHRS13, FOXC2, ORC6, MAP3K5, CPAP, RPTN, RAET1E, LPCAT3, RUMY3, RDH11, IMPACT, RUMY2, ARL14EPL, H3C13, ACOD1, SLC7A1, CENPU, SMC4, FDXACB1, ECI2, ZDHHC12, ESPL1, CDKN3, LTV1, RAD51AP1, CCDC88A, TGOLN2, MTMR2, RAN, IL33, HIF1AN, RNF5, CXCL14
Column: 41467_2021_24932_MOESM6_ESM.xlsx-Annotation-Unnamed_6
Caption: providing the expression profile of almost 1000 genes (L1000 assay) in response to various perturbagens2**4**  Supplementary Data 4

Genes (191): TOP2A, EPRS1, CTTN, HMG20B, S100A4, KIF2C, INPP4B, SATB1, BRCA1, MYO10, PLK1, SPP1, ADRB2, TXNRD1, GTF2A2, BAMBI, PDS5A, HSPA1A, NUP62, SERPINE1, MAPKAPK2, MELK, C2CD5, IKZF1, KLHL21, DDX10, USP1, PXN, DDIT4, NUP85, RELB, PSME1, GFPT1, P4HA2, LSM6, NNT, MPC2, TBX2, AARS1, ELAVL1, PECR, NUCB2, EPB41L2, NRAS, DUSP3, UBE2L6, NENF, PLSCR3, AMDHD2, TMCO1, SMAD3, SPTLC2, AURKA, CTSD, SYPL1, VAPB, WDTC1, CYCS, PAN2, PRR7, CAT, CCL2, GADD45A, KIF14, DSG2, SRC, ADO, LPAR2, METRN, GLRX, MBNL2, IGFBP3, ITFG1, DDB2, HS2ST1, SUZ12, H2BC12, TERF2IP, RHEB, POLE2, APPBP2, SLC2A6, RPIA, RFC2, SACM1L, ADAM10, ACAT2, NGRN, ENOPH1, CD320, TP53BP1, APP, HSPA8, ABHD4, SLC25A4, LSM5, GNAI1, TMEM97, TRAK2, EZH2, PTK2, PPARG, NSDHL, PHKG2, PRSS23, PRKAG2, SLC37A4, LIPA, HAT1, SMC4, EGFR, PLSCR1, GNB5, TXLNA, SPDEF, CCNF, TIMP2, UBQLN2, UBE2C, ICAM1, HERPUD1, TXNDC9, MINDY1, PDIA5, FBXO11, PARP2, SKP1, TJP1, TICAM1, BID, ATP1B1, RHOA, CDK7, DHRS7, AURKB, CDC25A, CCNB1, PRPF4, MAN2B1, CDK1, EML3, MVP, RBM34, MLEC, ZDHHC6, IGHMBP2, TCEA2, CCNB2, RPP38, SLC1A4, BIRC5, ECH1, ARHGEF12, RB1, HDAC2, AKAP8L, SNX11, LPGAT1, GNPDA1, NRIP1, STAT1, HK1, CNDP2, NMT1, GFOD1, DUSP14, RALA, HSD17B11, TPM1, ATMIN, RPA3, PCNA, DRAP1, CTSL, APBB2, PIH1D1, CDC20, FBXO21, ALAS1, MCM3, HSD17B10, NUSAP1, NFKBIB, PSMB8, CDC45, HERC6, TSC22D3, STXBP1, AKR7A2, MYBL2, HMGCR
Column: 41467_2021_24932_MOESM4_ESM.xlsx-Annotation-Supplementary_Data_2_GO_and_metascape_analysis_of_the_genes_differentially_expressed_in_6_different_cell_lines_using_the_iLincs_database; 41467_2021_24932_MOESM4_ESM.xlsx-Annotation-Unnamed_6
Caption: binds mammalian-wide interspersed repeats (MIRs) to control the expression of genes in a cell-specific manner**2**  Supplementary Data 2

Genes (21): TOP2A, BRCA1, AURKA, MYBL2, CDC20, FAS, AURKB, PCNA, MDM2, EZH2, GADD45A, ICAM1, CCNB2, ZNF768, CDK1, CDC45, CDKN1A, NUSAP1, PLK1, DDB2, CCNB1
Column: 41467_2021_24932_MOESM9_ESM.xlsx-Figure_3E-Figure_3E_-_Raw_data

Genes (7): CDC45, CSF2, CDK1, CDC20, CCL2, CCNB1, IL6
Column: 41467_2021_24932_MOESM9_ESM.xlsx-Figure_S2P-Figure_S2P_-_Raw_data

Genes (8): CDC20, EZH2, CDK1, CDC45, TOP2A, BRCA1, NUSAP1, MYBL2
Column: 41467_2021_24932_MOESM9_ESM.xlsx-Figure_S3D-Unnamed_1

Genes (5): GADD45A, CDKN1A, ICAM1, MDM2, FAS
Column: 41467_2021_24932_MOESM9_ESM.xlsx-Figure_S5E-Figure_S5E_-_Raw_data; 41467_2021_24932_MOESM9_ESM.xlsx-Figure_S5F-Unnamed_1

Genes (5): CDKN1A, ICAM1, GADD45A, BTG2, FAS
Column: 41467_2021_24932_MOESM9_ESM.xlsx-Figure_S5H-Figure_S5H_-_Raw_data

Genes (179): NOL4, ELL, SEC16A, SLITRK5, MCM6, DIS3, RPS6KB1, SFSWAP, RNF220, AKAP1, DFFA, LARP7, ARFGAP2, ARHGEF11, RPRD1B, C2CD5, REEP4, JAM3, ARHGAP21, UBXN7, ZFYVE9, REPS1, RTN4, TFAP4, EEF2K, RNASEH2A, ESF1, LARP1, CTR9, BAG3, EIF3B, MIER1, PPIP5K2, MED1, CHAF1A, PURA, CEP350, NEXN, BACH1, GRAMD1A, BCL2L13, MAF1, ERCC5, NDRG1, SRPK1, KDM2A, BBC3, TGS1, COIL, AFF4, HNRNPD, VCAN, MAP7D1, CEP170B, BRD9, CAMK2D, NKTR, EEF1D, MAPT, RBMX, TBC1D4, FKBP15, DOCK7, KIF4A, GIGYF2, EIF4EBP1, AKT1S1, LIMA1, PCBP1, SPAG7, LRCH2, ARID1B, TJP2, PI4KB, ACLY, PDCD2L, INCENP, GPI, HDAC2, NPM1, ICE1, YTHDC2, NDRG3, JUN, SRSF7, RBM17, TCOF1, CLIP1, RABL6, EPB41, AKAP12, SET, PABIR1, PANK4, RIF1, DKC1, LRP12, SIPA1L3, TPI1, ANKRD17, CHD8, PXN, GIGYF1, NUP98, GNL1, RANBP3, MYC, SYMPK, KAT6B, TNNI2, MSH6, CNOT3, ACIN1, ANKS1A, DSG2, PCBP2, WNK1, GPSM1, DNMT1, ZNF407, SCAF11, ZFP36L2, CNOT12, CAD, ERBIN, PRRC2A, ZNF768, TRIM28, UBR4, BOD1L1, AKAP13, ILF3, CDK13, AKAP8, POLDIP3, CTNND1, TOR1AIP1, SNRNP200, RIOK2, SRSF11, PSIP1, GTF2F1, RSF1, NOP14, MYO9B, EIF4EBP2, SRRM1, TRA2A, FOXK1, FAM53C, CNBP, AFAP1, PRCC, PNISR, ZC3H15, SUB1, USP24, TOP2B, ZC3H13, SRRM2, SIK2, MAP1B, FIP1L1, DNAJC2, ANK3, KIZ, ZBTB10, TET2, EXOSC4, CCDC88A, TRIR, PRPSAP2, LAMP1, ZEB1, ATG4D, IBTK, PDCD4, PATL1, ATP11C
Column: 41467_2021_24932_MOESM3_ESM.xlsx-Sheet1-Unnamed_2
Caption: a small group of uncharacterized transcriptional regulators potentially phosphorylated downstream of RAS (Supplementary Fig. **1**)  Supplementary Data 1

Genes (233): MAP3K8, HMCES, HOXA1, CCDC93, PRKX, FAM228B, KIF3C, LRRC17, KRABD2, PLA2G4C, H2BC18, PLPPR4, HOXA4, KBTBD8, MDM2, LRIG3, FHDC1, GPR180, CXADR, TENM2, BTG2, KCNK6, ZNF514, SAXO2, JHY, CTXN1, RIT1, ABCA12, EMC3, TNFRSF9, OCLN, FRRS1, TTC29, CD101, MARVELD1, SLC16A6, SECTM1, CPNE7, PUSL1, SMPDL3A, EIF2AK3, MINDY2, SLC9A9, BBOF1, TP53, SPATA4, CADM1, DAGLB, MED12L, APOL6, FBXW10B, RAB11A, MTSS2, NGF, ZNF493, RNF19B, TIPARP, LOC391322, TRIM16, H2BC15, SLC22A1, RABL2B, RRAGD, DBP, SEMA3A, ZSWIM4, KCTD7, CLIP3, TULP3, SULT1C2, SOX30, COQ10A, AP1AR, FZD6, TDG, INTS6L, TLL1, ICAM1, POFUT2, PSTPIP2, TUBB2A, ELOVL7, RAB33B, IL12A, GDF5, KITLG, CAVIN4, GPR173, SPMAP2L, APOL2, SSBP2, TUSC3, MBNL2, CCDC186, LOC730098, KIAA0825, CCDC121, ANGPTL2, EPB41L4B, GREB1L, PRXL2C, GOLGA8B, PSG4, ST7, SVBP, GFUS, GLT8D2, GIPC1, THRA, ATE1, PIERCE1, EFCAB6, GALNT5, ZNF101, LRGUK, CRHBP, ARL4D, TMEM65, CLN8, ABCA5, MMP7, GOLGA8A, CLDN1, POLR3D, ULBP3, GADD45A, IQCK, DDIT3, H2AC12, GET4, SLC4A5, CLDN12, PDP2, RASA4B, ANKUB1, KIRREL1, RBMS3, GULP1, BMERB1, LOC102724197, GRK4, PPM1K, GRK5, ZBTB37, TULP4, ADORA2B, ARL2BP, PLD6, TGFBR3L, FAM227A, CCDC148, GYPC, HBEGF, MAMDC2, TMEM170A, KCNRG, DCDC1, STC2, EXOC6, BMAL1, RFTN1, GDPD1, ALPK2, SLC41A2, SLC17A5, PMAIP1, CFAP300, NUDT19, KAT2B, ADAM21, PLCE1, EFCAB12, CFAP206, OPTN, VAMP1, DDA1, GGT1, KLHDC3, RAD9B, ERICH6, PLK2, KDELR3, CACNB3, CPT1A, SFXN3, SLC25A20, HSD17B14, NFKB2, ARID3A, SLC7A11, CDKL2, TARP, NFKBIE, ACER2, NTN4, ARL16, GRIK2, PPP1R3E, OR2B6, SAT2, TMEM106A, TEX9, SPG7, BIRC3, RSPH4A, KRT75, H1-6, IQUB, RASGRP3, RAPGEF1, GABPB2, CCDC9, NUPR1, EEF1AKMT3, RGS19, ROPN1L, ZNF616, DKK1, H4C15, RCN1, PTPRH, LY96, DNAAF11, KIAA0513, LMLN, PLCB1, P3H2, MAP3K14, ATP8B1, PSG1, PLXDC1, CCDC146, HSDL1
Column: 41467_2021_24932_MOESM7_ESM.xlsx-Annotation-Supplementary_Data_5_GO_and_metascape_analysis_of_the_genes_upregulated_in_U87_cells_upon_ZNF768_knockdown
Caption: revealed a significant enrichment for genes linked to the cell cycle and to the p**5**  Supplementary Data 5

Genes (236): ARL2BP, FHDC1, GABPB2, PIERCE1, EPB41L4B, DKK1, TARP, NGF, CAVIN4, KIF3C, HOXA1, GLT8D2, PLCE1, OPTN, OR2B6, ROPN1L, H2BC4, TENM2, LY96, SOX30, KLHDC3, HOXA4, ALPK2, PSG4, ATP8B1, CLDN1, TULP3, GFUS, MARVELD1, CTXN1, LRIG3, PLXDC1, DNAAF11, COQ10A, PLCB1, H2BC8, P3H2, APOL6, FBXW10B, LRRC17, CCDC93, CACNB3, GPR173, GIPC1, CCDC146, MAMDC2, SSBP2, CPNE7, HSD17B14, TDG, H4C15, SPATA4, HBEGF, GET4, EFCAB12, RASA4B, PSTPIP2, ZNF493, KCTD7, GYPC, KIRREL1, KCNK6, TULP4, TMEM106A, MBNL2, LMLN, ZNF514, RSPH4A, CCDC9, TEX9, ANKUB1, MAP3K14, TTC29, SAXO2, BBOF1, MED12L, KRT75, GULP1, TMEM170A, MTSS2, POFUT2, ARL16, RFTN1, CD101, PRKX, SLC25A20, PTPRH, ADORA2B, TLL1, GREB1L, H1-6, NUPR1, PRXL2C, ADAM21, ACER2, ATE1, GPR180, TUBB2A, ABCA5, OCLN, ZNF616, CCDC148, ZSWIM4, APOL2, KIAA0513, FAM227A, BMAL1, GGT1, CCN3, SLC16A6, HMCES, TGFBR3L, GRIK2, LOC730098, RIT1, H2AC12, CLN8, IL12A, CXADR, TIPARP, ELOVL7, GDF5, KITLG, PLK2, CDKL2, GOLGA8A, ICAM1, DCDC1, ZBTB37, CPT1A, RBMS3, DDA1, LOC391322, ABCA12, IQUB, EEF1AKMT3, CFAP206, ST7, MMP7, CLIP3, PUSL1, RASGRP3, TUSC3, SAT2, VAMP1, KCNRG, SLC41A2, LOC102724197, GOLGA8B, RAB11A, SLC22A1, CLDN12, SULT1C2, PLPPR4, GRK4, RNF19B, SECTM1, ARL4D, PMAIP1, RAB33B, DBP, HSDL1, GRK5, TNFRSF9, H2BC18, BMERB1, FZD6, POLR3D, RGS19, GDPD1, DAGLB, EFCAB6, EXOC6, NTN4, SPMAP2L, JHY, SLC17A5, CCDC186, STC2, TMEM65, ARID3A, NFKBIE, MDM2, EMC3, CFAP300, TP53, ERICH6, CADM1, RAD9B, KBTBD8, RABL2B, CRHBP, PLA2G4C, PDP2, PPM1K, AP1AR, KDELR3, SVBP, PPP1R3E, FAM228B, NUDT19, PLD6, SFXN3, FRRS1, LRGUK, SEMA3A, TRIM16, SPG7, MINDY2, MAP3K8, RRAGD, CCDC121, IQCK, BTG2, SLC4A5, ULBP3, GALNT5, PSG1, H2BC15, THRA, ANGPTL2, RAPGEF1, DDIT3, KIAA0825, NFKB2, BIRC3, SMPDL3A, KRABD2, EIF2AK3, SLC9A9, SLC7A11, KAT2B, RCN1, GADD45A, INTS6L, ZNF101
Column: 41467_2021_24932_MOESM7_ESM.xlsx-Annotation-Unnamed_6
Caption: revealed a significant enrichment for genes linked to the cell cycle and to the p**5**  Supplementary Data 5

Paper: PMC8370976
